Paper: PMC12490226
Gene lists read by software from the paper's tables and supplementary files (Rummagene). Names were converted to human gene symbols, whatever the organism studied; row order is not kept.

Column: mmc2.xlsx-Sheet1-Unnamed_1
Genes (507): ABCB1 ABCC9 ABI3BP ACE ACKR1 ACP5 ACTA2 ACTN1 ADAMTS4 ADGRF5 ADGRG1 ADIRF AEBP1 AFF3 AKT3 ALCAM ANK3 ANPEP ANXA1 AOAH APOC1 APOE APOO AQP3 AQP9 AREG ARHGAP10 ARHGAP15 ARID1B ARL15 ASAH1 ASAP1 ASPM ASPN ATP8A1 ATXN1 BASP1 BATF BCAM BCL11A BCL2A1 C11orf96 C1QA C1QB C1QC C1S C3 CA2 CACNA1C CAMK2N1 CARD16 CAV1 CBLB CCDC102B CCDC50 CCDC80 CCL14 CCL18 CCL21 CCL3 CCL3L1 CCL4 CCL4L2 CCL5 CCN2 CCN3 CCNB1 CCR6 CCR7 CCR8 CD109 CD1C CD1E CD36 CD4 CD40LG CD52 CD55 CD59 CD83 CD8A CD8B CD9 CDC14A CDC20 CDK14 CEBPD CENPF CFD CFP CHST11 CKLF CLDN5 CLEC10A CLIC3 CLU CNN2 CNOT6L COL15A1 COL1A1 COL4A2 COL6A3 COLEC11 COX4I2 COXFA4L2 COXFA4L3 CPE CRIP1 CRIP2 CRTAM CSRP2 CST7 CSTA CSTB CTHRC1 CTLA4 CTSD CTSK CTSL CTSW CX3CR1 CXCL10 CXCL12 CXCL13 CXCL16 CXCL2 CXCL3 CXCL8 CXCL9 CYGB CYP27A1 DCN DEPP1 DGKH DLC1 DNASE1L3 DNPH1 DOCK5 DPP4 DSTN DUSP2 DUSP23 DUSP4 DUSP5 EBF1 EDNRB EFEMP1 EFHD2 EFNA5 EGFL8 EGR1 EIF2AK2 ELMO1 EPSTI1 EVA1B EXOC3L2 FABP4 FABP5 FAM3C FBLN1 FCER1A FCER1G FCGBP FCGR3A FCN1 FCN3 FGFBP2 FHIT FLT3 FLT3LG FMN1 FMNL2 FN1 FNDC3B FNIP2 FOLR2 FOS FOSB FOXF1 FOXP3 FPR1 FRY FUT8 FXYD5 GABRD GBP1 GBP4 GGT5 GJA4 GJA5 GMDS GNLY GPNMB GPR183 GPR34 GPR65 GPRC5C GRB10 GZMA GZMB GZMH GZMK GZMM H1-3 H1-4 H1-5 H2AC13 H4C3 HIGD1B HLA-DMA HLA-DMB HLA-DPA1 HLA-DPB1 HLA-DQA1 HLA-DQB1 HLA-DRB1 HLA-DRB5 HOPX HTRA1 ICAM2 ICOS ID3 IER2 IER3 IFI44L IFI6 IFIT1 IFIT2 IFIT3 IFITM3 IFNG IGF2 IGFBP3 IGFBP5 IKZF2 IL12RB2 IL1B IL2RB IL33 IL3RA IL4I1 IL7R IRF4 IRF7 ISG15 ISG20 ISYNA1 ITGAX ITM2C JAML JCHAIN KALRN KCNIP1 KCNJ8 KCNMA1 KDM6B KDR KIAA1217 KIR2DL4 KLF12 KLF2 KLRB1 KLRC1 KLRC2 KLRC4 KLRD1 KLRG1 KLRK1 LAG3 LAIR2 LAYN LBH LDB2 LDHB LEF1 LGALS2 LGALS3 LGMN LHFPL6 LILRA4 LILRA5 LIMD2 LIPA LMNA LMOD1 LPP LRBA LRMDA LST1 LTB LUM LY6E LYST LYZ MAGI1 MAL MAML2 MAP3K7CL MAP4K3 MARCKS MATK MCTP2 MERTK MGAT5 MGP MGST3 MITF MKI67 MMP2 MMP9 MMRN1 MPZL2 MRC1 MS4A4A MS4A6A MS4A7 MT-ND1 MT-ND3 MT1E MT1F MT1G MT1H MT1X MT2A MUSTN1 MX1 MX2 MYH11 MYL9 MYO1E MYOM2 NAMPT NCALD NCAM1 NCR3 NDRG2 NET1 NFKB1 NHERF2 NHSL1 NID1 NKG7 NLRP3 NNMT NR2F2 NR4A2 NRARP NUDT4 NUSAP1 OAS1 OAS3 OASL OLR1 OTOA PAM PCNX1 PDCD1 PDE3A PDE4D PDE7B PDGFC PDGFD PDPN PGF PHLDA1 PHLDA2 PIK3AP1 PKHD1L1 PLAC8 PLAT PLCB1 PLD3 PLD4 PLEK PLEKHG1 PLIN2 PLN PLPP3 PLSCR4 PLVAP PLXDC1 POSTN PPA1 PPARG PRCP PRF1 PRKCH PRKG1 PROX1 PTGDS PTP4A3 PTPRG PTPRM PTPRS PTTG1 RAMP3 RASAL2 RASD1 RBMS3 RBP7 RBPMS RCAN2 RELN RERGL RETN RGCC RGS5 RHEX RIPOR2 RORC RRM2 RSAD2 RUNX1 S100A8 S100A9 S1PR5 SAMD9L SELENOP SELL SEMA3A SEMA3C SEMA3D SEMA3G SERPINF1 SERPING1 SFMBT2 SIK3 SIPA1L1 SLC16A10 SLC39A8 SLC40A1 SLC4A10 SLC9A9 SNTB1 SOCS3 SOD3 SOX17 SOX5 SPARC SPARCL1 SPIB SPON2 SPP1 SPRY4 SRGAP1 SRP14 ST18 ST6GALNAC3 STAB1 STAB2 STAM STARD13 STAT1 STEAP4 STK17B STMN1 SYTL2 TAGLN TBC1D4 TBX1 TBX2 TCF4 TCF7 TEX14 TFF3 TFPI TGM2 THBS2 THY1 TIGIT TIMP1 TM4SF18 TMEM123 TMEM176B TMEM204 TMIGD2 TNF TNFAIP3 TNFRSF18 TNFRSF4 TNFRSF9 TNFSF10 TNS3 TOP2A TOX TPM2 TPRG1 TRIO TTN TYMS TYROBP UBE2C USP53 UTRN VAMP5 VAT1 VCAN VEGFC VWA1 XAF1 XCL1 XCL2 ZBTB16 ZBTB20 ZEB2 ZNF385D ZNF683

Column: mmc3.xlsx-Sheet1-Table_S4_Gene_signatures_of_TLS_related_to_Figure_S2
Genes (12): CCL18 CCL19 CCL2 CCL21 CCL3 CCL4 CCL5 CCL8 CXCL10 CXCL11 CXCL13 CXCL9

Column: mmc3.xlsx-Sheet1-Unnamed_1
Genes (8): CD200 CXCL13 FBLN7 ICOS PDCD1 SGPP2 SH2D1A TIGIT

Column: mmc3.xlsx-Sheet1-Unnamed_2
Genes (16): CCL20 CCR5 CD38 CD4 CD40 CD5 CSF2 CXCR3 GFI1 IGSF6 IL10 IL1R1 MS4A1 SDC1 STAT5A TRAF6

Column: mmc3.xlsx-Sheet1-Unnamed_4
Genes (16): APOE C1QA C7 CD52 CD79A CXCL12 DERL3 FCRL5 IL7R JCHAIN LUM MZB1 PIM2 PTGDS SSR4 XBP1

Column: mmc4.xlsx-Sheet1-Table_S5_Gene_signatures_used_for_characterization_of_CD4_T_cells_related_to_Figure_3
Genes (12): ACTN1 BTG1 BTG2 CCR7 FOXP1 IL7R KLF2 KLF3 LEF1 SELL TCF7 TOB1

Column: mmc4.xlsx-Sheet1-Unnamed_1
Genes (31): AHR BATF CD300A CD38 CD44 CD69 CX3CR1 EOMES FAS FGFBP2 FOS FOSB FOSL2 HOPX ID2 ID3 JUN JUNB JUND KLRB1 KLRD1 KLRG1 NKG7 NR4A1 NR4A2 PRDM1 RUNX3 STAT1 STAT3 TBX21 ZEB2

Column: mmc4.xlsx-Sheet1-Unnamed_2
Genes (10): BTLA CTLA4 ENTPD1 HAVCR2 LAG3 LAYN PDCD1 TIGIT TOX VSIR

Column: mmc4.xlsx-Sheet1-Unnamed_3
Genes (56): BATF CALM1 CALM2 CALM3 CAST CD247 CD3D CD3E CD3G CD4 CSK DOK2 DUSP1 DUSP16 DUSP2 DUSP4 FOS FOSB FOSL2 FYN IRF1 JUN JUNB JUND LAT LCK MAP2K3 MAP3K4 MAP3K8 MAP4K1 NFATC1 NFATC2 NFKB2 NFKBIA NFKBIZ NR4A1 NR4A2 PLEK PTPN11 PTPN13 PTPN2 PTPN22 PTPN4 PTPN6 PTPN7 PTPRC PTPRCAP REL RELB S100A10 S100A11 S100A4 S100A6 SH2D1A SH2D2A ZAP70

Column: mmc4.xlsx-Sheet1-Unnamed_4
Genes (19): CAPN2 CST7 CTSA CTSB CTSC CTSD CTSH CTSW GNLY GZMA GZMB GZMH GZMK GZMM IFNG PLEK PRF1 SERPINB9 TNF

Column: mmc4.xlsx-Sheet1-Unnamed_5
Genes (23): ADAM12 ADAM19 ADAM8 CD70 CSF1 CSF2 IL10RA IL12RB2 IL17A IL17F IL1R1 IL1R2 IL21 IL21R IL26 IL2RA IL2RB IL2RG IL32 IL6R TGFB1 TGFBR2 TGFBR3

Column: mmc4.xlsx-Sheet1-Unnamed_6
Genes (12): ICAM2 ITGA4 ITGA6 ITGAE ITGAL ITGAM ITGB1 ITGB2 ITGB7 S1PR1 SELL SELPLG

Column: mmc4.xlsx-Sheet1-Unnamed_7
Genes (29): APOL6 BST2 GBP1 GBP2 GBP4 GBP5 IFI16 IFI35 IFI44L IFI6 IFITM1 IFITM2 IFITM3 IFNAR2 IFNGR1 IRF1 ISG15 ISG20 MX1 OAS1 OAS2 OASL PARP8 PARP9 SOCS1 SOCS3 STAT1 STAT3 TRIM22

Column: mmc4.xlsx-Sheet1-Unnamed_8
Genes (54): ATP1B1 ATP1B3 ATP2B1 ATP2B4 ATP5F1A ATP5F1B ATP5F1C ATP5F1D ATP5F1E ATP5IF1 ATP5MC1 ATP5MC2 ATP5MC3 ATP5ME ATP5MF ATP5MG ATP5MJ ATP5MK ATP5PB ATP5PD ATP5PF ATP5PO ATP6V0B ATP6V0C COX16 COX17 COX5A COX6A1 COX6C COX8A CYCS ISCU MT-ATP6 MT-ATP8 MT-CO1 MT-CO3 MT-CYB MT-ND1 MT-ND2 MT-ND3 MT-ND4 MT-ND4L MTCH1 NDUFA13 NDUFA6 NDUFB2 NDUFC1 NDUFV2 SURF4 UQCR10 UQCR11 UQCRB UQCRC2 UQCRHL

Column: mmc4.xlsx-Sheet1-Unnamed_9
Genes (17): ALDOA ENO1 GAPDH GPI GYG1 LDHA LDHB PFKFB3 PGAM1 PGK1 PKM SLC16A1 SLC2A3 TPI1 UBB UBC UGP2

Column: mmc4.xlsx-Sheet1-Unnamed_10
Genes (63): ABHD3 ACADVL ACOT9 AHR ALOX5AP AP2M1 AP2S1 APOBEC3C APOBEC3G APOBEC3H APOL6 ARF1 ARF5 B3GALT2 B4GALT1 BMAL1 CAV1 CDIPT CERK CLTA CPNE7 DBI ELOVL1 ELOVL5 EPHX2 FABP5 FURIN GDE1 GK GPX1 GPX4 HDLBP HPGD IDH2 IDI1 INPP4B INPP5D INPP5F INSIG1 KDSR LDLRAP1 LPCAT1 MFSD2A NCOA3 NDUFAB1 NEU1 NPC2 NUDT7 P4HB PLAAT3 PLIN2 PPP1CA PPP1CB PPP1CC PTGES3 SAR1B SARDH SC5D SGMS1 SH3KBP1 SREBF2 STARD7 TNFAIP8

Column: mmc4.xlsx-Sheet1-Unnamed_11
Genes (6): BAG3 BAX BCL2L11 CASP1 CASP4 CYCS

Column: mmc4.xlsx-Sheet1-Unnamed_12
Genes (6): BCL2 BCL2L1 BIN1 BIN2 BIRC3 MCL1

Column: mmc4.xlsx-Sheet1-Unnamed_13
Genes (23): BATF CD27 CD3D CD3E CD4 CTLA4 DUSP4 ENTPD1 FOXP3 GBP2 GBP5 ICOS IKZF2 IL1R2 IL2RA IL2RB LAYN RTKN2 TIGIT TNFRSF18 TNFRSF1B TNFRSF4 TNFRSF9

Column: mmc4.xlsx-Sheet1-Unnamed_14
Genes (21): BCL6 BTLA CD200 CD3D CD3E CD4 CHI3L2 CXCL13 CXCR5 GNG4 LAG3 NMB NR3C1 PDCD1 SH2D1A SMCO4 TIGIT TNFRSF18 TNFRSF4 TOX TOX2

Column: mmc4.xlsx-Sheet1-Unnamed_15
Genes (13): ANXA1 CD3D CD3E CD4 CD69 CXCR4 FOS GPR183 IL7R JUND KLF2 KLRB1 LMNA

Column: mmc4.xlsx-Sheet1-Unnamed_16
Genes (10): ACTN1 CCR7 CD3D CD3E CD4 FHIT KLF2 LEF1 SELL TCF7

Column: mmc5.xlsx-Sheet1-Table_S6_Gene_signatures_used_for_characterization_of_macrophages_related_to_Figure_5
Genes (29): CCL2 CCL3 CCL4 CCL5 CCR7 CD14 CD40 CD68 CD80 CD86 CXCL10 CXCL11 CXCL9 FCGR1A FCGR3A HLA-DPB1 IFNG IL15 IL1A IL1B IL23A IL2RA IL6 IRF1 IRF5 KYNU MARCO NOS2 TNF

Column: mmc5.xlsx-Sheet1-Unnamed_1
Genes (40): ALOX15 ARG2 CCL13 CCL17 CCL18 CCL22 CCL24 CCL26 CCR2 CD163 CD1A CD1B CD276 CHN2 CLEC7A CTSA CTSB CTSC CTSD EGF FABP4 FASLG FN1 IDO1 IL4R IRF4 LYVE1 MMP14 MMP19 MMP9 TGFB1 TGFB2 TGFB3 TNFSF12 TNFSF8 VEGFA VEGFB VEGFC VEGFD WNT7B

Column: mmc5.xlsx-Sheet1-Unnamed_2
Genes (88): B2M CALR CANX CD4 CD74 CD8A CD8B CIITA CREB1 CTSB CTSL CTSS HLA-A HLA-B HLA-C HLA-DMA HLA-DMB HLA-DOA HLA-DOB HLA-DPA1 HLA-DPB1 HLA-DQA1 HLA-DQA2 HLA-DQB1 HLA-DRA HLA-DRB1 HLA-DRB3 HLA-DRB4 HLA-DRB5 HLA-E HLA-F HLA-G HSP90AA1 HSP90AB1 HSPA1A HSPA1B HSPA1L HSPA2 HSPA4 HSPA5 HSPA6 HSPA8 IFI30 IFNA1 IFNA10 IFNA13 IFNA14 IFNA16 IFNA17 IFNA2 IFNA21 IFNA4 IFNA5 IFNA6 IFNA7 IFNA8 KIR2DL1 KIR2DL2 KIR2DL3 KIR2DL4 KIR2DL5A KIR2DS1 KIR2DS3 KIR2DS4 KIR2DS5 KIR3DL1 KIR3DL2 KIR3DL3 KLRC1 KLRC2 KLRC3 KLRC4 KLRD1 LGMN LTA NFYA NFYB NFYC PDIA3 PSME1 PSME2 PSME3 RFX5 RFXANK RFXAP TAP1 TAP2 TAPBP

Column: mmc5.xlsx-Sheet1-Unnamed_3
Genes (200): ABCA1 ACKR3 AREG ATF3 ATP2B1 B4GALT1 B4GALT5 BCL2A1 BCL3 BCL6 BHLHE40 BIRC2 BIRC3 BMP2 BTG1 BTG2 BTG3 CCL2 CCL20 CCL4 CCL5 CCN1 CCND1 CCNL1 CCRL2 CD44 CD69 CD80 CD83 CDKN1A CEBPB CEBPD CFLAR CLCF1 CSF1 CSF2 CXCL1 CXCL10 CXCL11 CXCL2 CXCL3 CXCL6 DENND5A DNAJB4 DRAM1 DUSP1 DUSP2 DUSP4 DUSP5 EDN1 EFNA1 EGR1 EGR2 EGR3 EHD1 EIF1 ETS2 F2RL1 F3 FJX1 FOS FOSB FOSL1 FOSL2 FUT4 G0S2 GADD45A GADD45B GCH1 GEM GFPT2 GPR183 HBEGF HES1 ICAM1 ICOSLG ID2 IER2 IER3 IER5 IFIH1 IFIT2 IFNGR2 IL12B IL15RA IL18 IL1A IL1B IL23A IL6 IL6ST IL7R INHBA IRF1 IRS2 JAG1 JUN JUNB KDM6B KLF10 KLF2 KLF4 KLF6 KLF9 KYNU LAMB3 LDLR LIF LITAF MAFF MAP2K3 MAP3K8 MARCKS MCL1 MSC MXD1 MYC NAMPT NFAT5 NFE2L2 NFIL3 NFKB1 NFKB2 NFKBIA NFKBIE NINJ1 NR4A1 NR4A2 NR4A3 OLR1 PANX1 PDE4B PDLIM5 PER1 PFKFB3 PHLDA1 PHLDA2 PLAU PLAUR PLEK PLK2 PLPP3 PMEPA1 PNRC1 PPP1R15A PTGER4 PTGS2 PTPRE PTX3 RCAN1 REL RELA RELB RHOB RIGI RIPK2 RNF19B SAT1 SDC4 SERPINB2 SERPINB8 SERPINE1 SGK1 SIK1 SLC16A6 SLC2A3 SLC2A6 SMAD3 SNN SOCS3 SOD2 SPHK1 SPSB1 SQSTM1 STAT5A TANK TAP1 TGIF1 TIPARP TLR2 TNC TNF TNFAIP2 TNFAIP3 TNFAIP6 TNFAIP8 TNFRSF9 TNFSF9 TNIP1 TNIP2 TRAF1 TRIB1 TRIP10 TSC22D1 TUBB2A VEGFA YRDC ZBTB10 ZC3H12A ZFP36

Column: mmc5.xlsx-Sheet1-Unnamed_4
Genes (139): ACOD1 ACTG1 ACTR2 ACTR3 ADAMTS13 AIF1 AQP4 ARG1 ASS1 BST2 CALCOCO2 CASP1 CCL1 CCL11 CCL13 CCL14 CCL15 CCL16 CCL17 CCL18 CCL19 CCL2 CCL20 CCL21 CCL22 CCL23 CCL24 CCL25 CCL26 CCL3 CCL3L1 CCL3L3 CCL4 CCL5 CCL7 CCL8 CD40 CD47 CD58 CD74 CDC37 CDC42 CDC42EP2 CDC42EP4 CIITA CITED1 CLDN1 CRIPTO CX3CL1 CXCL16 CYP27B1 DAPK1 DAPK3 EDN1 EPRS1 FASLG FLNB GAPDH GBP1 GBP2 GBP3 GBP4 GBP5 GBP6 GBP7 GCH1 GSN HCK HLA-DPA1 HPX HSP90AB1 IFITM1 IFITM2 IFITM3 IFNG IL12B IL12RB1 IL23R IRF1 IRF8 IRGM JAK1 JAK2 KIF5B KYNU LGALS9 MED1 MEFV MRC1 MYC MYO1C NLRC5 NMI NOS2 NR1H2 NR1H3 NUB1 OTOP1 PARP14 PARP9 PDE12 PPARG PTPN2 RAB20 RAB43 RAB7B RPL13A RPS6KB1 SHFL SIRPA SLC11A1 SLC26A6 SLC30A8 SNCA SOCS1 SP100 STAT1 STX4 STX8 STXBP1 STXBP3 STXBP4 SYNCRIP TLR2 TLR3 TLR4 TNF TP53 TRIM21 TXK UBD VAMP3 VIM VPS26B WAS WNT5A XCL1 XCL2 ZYX

Column: mmc5.xlsx-Sheet1-Unnamed_5
Genes (200): ACTN2 ADAM9 ADRA2B AKAP10 ANG ANXA5 APOA4 APOBEC3F APOBEC3G APOC1 ATOX1 BRPF3 C1QA C1QC C1R C1S C2 C3 C4BPB C9 CA2 CALM1 CALM3 CASP1 CASP10 CASP3 CASP4 CASP5 CASP7 CASP9 CBLB CCL5 CD36 CD40LG CD46 CD55 CD59 CDA CDH13 CDK5R1 CEBPB CFB CFH CLU COL4A2 CP CPM CPQ CR1 CR2 CSRP1 CTSB CTSC CTSD CTSH CTSL CTSO CTSS CTSV CXCL1 DGKG DGKH DOCK10 DOCK4 DOCK9 DPP4 DUSP5 DUSP6 DYRK2 EHD1 ERAP2 F10 F2 F3 F5 F7 F8 FCER1G FCN1 FDX1 FN1 FYN GATA3 GCA GMFB GNAI2 GNAI3 GNB2 GNB4 GNG2 GNGT2 GP1BA GP9 GPD2 GRB2 GZMA GZMB GZMK HNF4A HPCAL4 HSPA1A HSPA5 IL6 IRF1 IRF2 IRF7 ITGAM ITIH1 JAK2 KCNIP2 KCNIP3 KIF2A KLK1 KLKB1 KYNU L3MBTL4 LAMP2 LAP3 LCK LCP2 LGALS3 LGMN LIPA LRP1 LTA4H LTF LYN MAFF ME1 MMP12 MMP13 MMP14 MMP15 MMP8 MSRB1 MT3 NOTCH4 OLR1 PCLO PCSK9 PDGFB PDP1 PFN1 PHEX PIK3CA PIK3CG PIK3R5 PIM1 PLA2G4A PLA2G7 PLAT PLAUR PLEK PLG PLSCR1 PPP2CB PPP4C PRCP PRDM4 PREP PRKCD PRSS3 PRSS36 PSEN1 PSMB9 RABIF RAF1 RASGRP1 RBSN RCE1 RHOG RNF4 S100A12 S100A13 S100A9 SCG3 SERPINA1 SERPINB2 SERPINC1 SERPINE1 SERPING1 SH2B3 SIRT6 SPOCK2 SRC STX4 TFPI2 TIMP1 TIMP2 TMPRSS6 TNFAIP3 USP14 USP15 USP16 USP8 VCPIP1 WAS XPNPEP1 ZEB1 ZFPM2
